Paper: PMC5029966
Source: Rummagene, which extracts columns of genes from supplementary tables. Genes are given as human symbols even where the study used another organism, and not in the table's order.

Column: ijmm-38-04-1111.nxml--Gene
Caption: all genes of the panel, allowed the identification of 20 mutations in 7 genes (**Table IV**)  Pathogenic or likely pathogenic variants identified by Ion AmpliSeq™ Custom Panel (IACP) sequencing into the discovery set consisting of 19 HCM DNA samplesMYBPC3MYH7MYH6MYOM1GLALAMP2MYOZ2
Genes (7): GLA LAMP2 MYBPC3 MYH6 MYH7 MYOM1 MYOZ2

Column: ijmm-38-04-1111.nxml--Mutations
Genes (6): LAMP2 MYBPC3 MYH6 MYH7 MYOM1 MYOZ2
